Gene lists read by software from the paper's tables and supplementary files (Rummagene). Names were converted to human gene symbols, whatever the organism studied; row order is not kept.

Genes (14): ASPNAT CCND1 CDYL2 DYNLRB2 FGF19 LTO1 MAF MYEOV NELFA NICOL1 NSD2 POLN TPCN2 WWOX
Column: 41408_2022_673_MOESM2_ESM.xlsx-Canonical_translocations-gene_symbol
Caption: RNF11. Combined, these data suggest that translocations frequently deregulate more than a single oncogene, **Supplemental spreadsheet**  Supplemental spreadsheet

Genes (9): CCND1 CCND2 CCND3 CRIP1 FGFR3 MAF NSD2 TMEM121 USP49
Column: 41408_2022_673_MOESM1_ESM.docx-1-gene_symbol
Caption: positive, strong and very strong associations respectively. Further details may be found in the **Supplemental material**  Supplemental

Paper: PMC9151656
